Paper: PMC7736579
Source: Rummagene, which extracts columns of genes from supplementary tables. Genes are given as human symbols even where the study used another organism, and not in the table's order.

Column: 41598_2020_78774_MOESM2_ESM.xlsx-Markers-Expanded-Unnamed_6
Caption: were identified in four other epithelial clusters (Fig. 1a, right panel and Supplementary Table **S1**)  Supplementary Information 2
Genes (97): ADGRF1, ADIRF, AGR2, ALDH1A3, ANKRD36C, APOBEC3A, AQP3, AREG, ASS1, AZGP1, CCL20, CCND1, CD24, CD74, CDKN2B, CEACAM5, CEACAM6, CLCA4, CLDN1, CLDN3, CLDN4, COXFA4L3, CP, CRABP2, CSTB, CXCL1, CXCL17, CXCL6, CYP1B1, DDIT4, DUOXA2, DUSP5, ELF3, EMP1, FAM3D, FCGBP, FGFBP1, GABRP, GDF15, GLRX, GPX2, HLA-DRA, HLA-DRB1, IGFBP3, IL1RN, ISG20, KRT13, KRT16, KRT19, KRT23, KRT7, LCN2, LIPH, LMO7, LURAP1L, LYPD3, MALL, MARCKSL1, MGST1, MMP7, MUC4, OAS1, OASL, OLFM4, PDZK1IP1, PHLDA2, PI3, PIGR, PLAT, PLAU, PLAUR, PPARG, PRSS22, PSCA, RARRES1, RASEF, RESF1, RHOV, RNF39, S100A9, S100P, SCGB3A1, SDCBP2, SERPINB1, SFN, SLPI, SPINK1, SRD5A3, TFF1, TMPRSS2, TNFAIP2, TRIM31, TSPAN8, TXNIP, UBR4, WFDC2, ZG16B
